Source: Rummagene, which extracts columns of genes from supplementary tables. Genes are given as human symbols even where the study used another organism, and not in the table's order.

Genes (57): ABCC9 ANXA6 ASIC1 CACNA1A CACNA1G CACNA1H CACNA1I CACNA2D1 CACNA2D2 CACNB4 CACNG4 CLCA4 CLCN3 CLCN5 CNGA4 GABRD GJC1 GPM6A GRIK2 GRIN2A GRIN3B GRINA HCN1 HCN4 ITPR1 KCNB1 KCNC1 KCND1 KCNE2 KCNF1 KCNG1 KCNG3 KCNH1 KCNK12 KCNK13 KCNMA1 KCNMB3 KCNQ1 KCNQ2 KCNT1 KCTD13 KCTD4 LRRC8C MCOLN2 MCOLN3 PKDREJ SCN3B SCN8A SCN9A SLC9A1 TMEM150C TMEM63C TRPC1 TRPM8 TRPV2 TTYH2 ZACN
Column: ijo-59-04-05256.nxml--Gene_symbol
Caption: associated with ion channels were upregulated in PK59 CSCs compared with those in non-CSCs (**Table I**)  Ion channel-related genes with high expression levels in cancer stem cells isolated from PK59 cellsGJC1CACNA2D1TMEM63CKCTD4KCNB1HCN1ANXA6KCNG3SCN9AMCOLN2KCNF1KCNG1TRPM8TRPC1SLC9A1GRIN2ATMEM150CMCOLN3GABRDKCND1GRIK2ZACNSCN8ALRRC8CKCNC1CACNA1GKCNH1CACNA1HGRIN3BCACNA1ITTYH2KCNMA1KCNK13CACNG4KCNE2KCNMB3HCN4CLCN5CACNA1AABCC9GPM6AKCTD13ASIC1CACNA2D2KCNQ2KCNT1PKDREJKCNK12ITPR1CACNB4CNGA4CLCA4KCNQ1TRPV2SCN3BGRINACLCN3

Paper: PMC8425586
